Paper: PMC13508024
Source: Rummagene, which extracts columns of genes from supplementary tables. Genes are given as human symbols even where the study used another organism, and not in the table's order.

Column: IJOG-2026-2321522-s001.xlsx-Signature_genes-gene
Genes (12): CXCL1 PTGS2 MT1E CCL8 SIGLEC12 CCL7 MT1H RNASE1 MT1G SPP1 IL1R2 OSM
